Paper: PMC8834500
Source: Rummagene, which extracts columns of genes from supplementary tables. Genes are given as human symbols even where the study used another organism, and not in the table's order.

Column: cells-11-00447.nxml--Protein
Caption: for the identification of dysregulated proteins associated with metastasis in comparison to non-metastatic cells (**Table 2**)  Dysregulated proteins associated with CRC metastasis (fold change ≥2 or ≤0.5) in the indicated subcellular compartment as observed in the quantitative proteomics analysisGAS6DCDc-METLMAN1CEMIPHMGN5MUC5ACTNFRSF10AVIL1GLG1LCP1AGR3PLS3CDKN2AIPSNX9PHYHIPLARHGAP18S100A16FBP1S100PPTRFCLDN3AHRSCRIBMAP2K3KIF13BBAIAP2LGALS1PHLDB1SLC2A1FYCO1L1CAMASS1ICAM1MCAMTGM2CRABP2RBP1
Genes (37): AGR3 AHR ARHGAP18 ASS1 BAIAP2 CAVIN1 CDKN2AIP CEMIP CLDN3 CRABP2 DCD FBP1 FYCO1 GAS6 GLG1 HMGN5 ICAM1 KIF13B L1CAM LCP1 LGALS1 LMAN1 MAP2K3 MCAM MUC5AC PHLDB1 PHYHIPL PLS3 RBP1 S100A16 S100P SCRIB SLC2A1 SNX9 TGM2 TNFRSF10A VIL1
